Gene lists read by software from the paper's tables and supplementary files (Rummagene). Names were converted to human gene symbols, whatever the organism studied; row order is not kept.

Genes (5): RPE, SHROOM3, SRF, TPT1, TRIM63
Column: main.nxml-Table_6-Segmented_Features; main.nxml-Table_7-Segmented_Features; main.nxml-Table_8-Segmented_Features

Paper: PMC11367487
